Paper: PMC5763539 (part 2 of 2)
Source: Rummagene, which extracts columns of genes from supplementary tables. Genes are given as human symbols even where the study used another organism, and not in the table's order.

Column: 12918_2017_524_MOESM8_ESM.xlsx-common_DEGs_ptb-dendri-Name
Genes (335): CABIN1, PDE9A, PTPRE, SUOX, STAT2, TSPYL2, EFNA1, TPST2, ZXDA, PAK1, FAS, PRPF3, SNTB1, PSMA4, SAMM50, STK3, FUT4, COPS5, H2BC21, BST1, DBP, OFD1, CYTH3, SYT17, COX5B, CTSB, ITPR3, BRD2, RUNX3, EGR1, TRMT1, CA5B, TNF, PPP3CC, XAF1, CFH, WARS1, PCSK7, EIF1AY, CEACAM8, GGH, TECR, LTA4H, GBP1, SPN, TGFBRAP1, SREK1, LAS1L, HACL2, RANBP1, OGA, LYPLA1, DIDO1, TSPO, FCN1, GK, DNAAF11, IRF1, PGD, SLC31A2, ACSL1, HP, SEPHS2, PARP2, MAP4K1, LMNB2, MPI, AUTS2, TENT4A, MT2A, PLCD1, IFIT5, SLC6A12, FEZ2, MARCKSL1, RBBP7, RASGRP2, TLR5, RHEB, ICOS, UBA3, TRAFD1, LONP2, IFNGR1, CD2, BLOC1S1, TCFL5, CBLB, AK4, TMEM59, ZNF529, POLR1C, GATA3, ASGR1, ITK, ZHX2, PAFAH2, GSK3B, EXOSC2, MXD4, NUP210, NMB, NDEL1, DPYD, HHEX, CAPZA1, SCO2, RNF13, NFE2, SAP30, TBCD, ARK2N, MICB, PLCG1, DCAF4, BLVRA, FKBP15, RAB29, RASSF7, CDK9, TMEM11, ATOX1, MAL, CXCL10, GRK5, MAN1C1, IFNG, TGIF1, VWA5A, IGF2BP3, SIRPB1, SPTAN1, CDR2, MAPK14, BOP1, CDC14A, KIAA0040, PHB1, NEU1, DBI, OVGP1, SUPV3L1, QDPR, IRF2, BIN1, NDC80, MTHFD2, TUT4, MFNG, DGKD, AQP9, MKNK1, DELE1, EVI2B, COG2, CCR7, LMNB1, TSR2, ITGA5, TNPO2, SLC1A3, GDE1, CASP7, TXNL1, CASP9, SLC20A2, HLA-DMA, CYFIP1, MDC1, STX12, ABCF1, H2BC12, HGF, DAZAP2, HRK, YIPF3, COX7B, H3C4, F13A1, EVI2A, FNBP4, ATP9B, RING1, ERCC3, P2RY10, RASA3, RAB31, HSPA6, CBFA2T2, HINFP, TAP2, NONO, SFSWAP, FAM171A1, NR4A2, REPS2, SNX27, PRCP, PPRC1, RAB33A, LPIN1, POLE3, BEST1, IL15, TPP1, BTN2A1, PRPS2, NDUFB3, IFT27, ATP5MJ, DDIT4, JTB, CPVL, TK2, ESYT1, DSC2, TOR1B, RNASE2, GEMIN4, USP15, IGSF6, NDUFB8, FRAT2, HTRA1, SUPT4H1, CACNG1, SMURF1, MAPK13, RPSA, IFI16, IL7R, CFB, CUL1, TMEM179B, CD38, COL9A2, ETS2, TKTL1, SARM1, SKAP2, TRMU, SF3B3, MEGF9, IDH1, AFF1, XPC, KRT10, THOP1, RFTN1, CLIC4, ABCF3, CD72, STX3, GMFG, R3HCC1, FASTK, CCPG1, CHD4, CXCL8, COPS7A, EXOSC10, KARS1, NLE1, CLP1, NCF2, PSME1, CBX7, CPQ, POLB, ME3, SELL, TRAP1, FAM8A1, RPS3, BNIP2, SMCHD1, ZBTB5, AFF3, TYMS, PSMB9, TGFBR3, IL1B, CD8A, NUMB, FAM114A1, LEPR, PSME2, RAB32, ESS2, IRF9, DNPH1, ATF6, BCL2A1, TP53I3, SSRP1, CD5, HNMT, GLB1, TM4SF1, EIF2B5, RRP1B, GATD3, ATP6V1D, CXCL9, CIAO1, MTMR11, AXIN1, NBN, CAPZA2, YJU2B, CLTC, ADAR, CA11, SPTLC2, MOB1A, FHL2, MATK, RCBTB2, GPR183, PIK3IP1, PMPCA, HIRIP3, LYN, TDRD7, TESK1, SAT1, AKAP17A, PSMB2, STX11, GOLGA8A, IFI35, TAP1, RHOBTB1, FAH, BRCA1

Column: 12918_2017_524_MOESM8_ESM.xlsx-common_DEGs_ptb-thp1-Name
Genes (409): LIN7A, ITFG2, RHOT1, PAK1, PHF11, S100A11, IGFBP7, IFITM3, BST1, NNMT, MYOF, KARS1, ESYT1, BNIP2, CTSB, TMEM140, CEP55, IFIT3, NDC80, LAP3, IFI44, ANAPC5, CLIC1, HHEX, FCN1, CIRBP, CEACAM1, IFIT1, BCL6, TIMM22, UBAP2, MAFB, CYTH3, JADE2, HESX1, TLR8, CD300A, MPI, SESN1, ACSL1, CABIN1, CBR1, AGFG1, S100A9, MTNR1A, TLR7, LONRF1, TMEM177, ZNF337, ETS2, TMSB15A, FBXL5, SELL, IFIT5, TLR6, AURKB, TRIB1, ZNF362, RAPGEF1, RSAD2, TNF, TFG, FASTK, RHOBTB1, IFI35, MYO9A, IRAK3, ZNF239, TSEN2, MELK, TAPBPL, CTCF, PRTN3, FOSB, CXCR3, ETV7, ENOSF1, CENPT, PASK, MPO, GK, IFNGR2, CTPS1, ADAP2, GSTK1, TGIF1, SLC2A4RG, ZBTB40, SRBD1, GABARAPL2, GDE1, NCF2, RNF24, IFI44L, MAPK13, OSTM1, CYTH1, ARHGAP6, IFITM2, IRF9, SH3PXD2A, TALDO1, PCSK7, CCR1, SP140, STX3, IFT27, TESK1, CXCL11, MANSC1, CYREN, PDPR, PRKRIP1, TMEM208, SIRPB1, KIF1B, PRUNE1, ANXA3, CTSL, CHMP5, DHRS3, USE1, PCNT, KIAA0040, TENT4A, ABLIM1, COQ8A, PBXIP1, SLIT2, VAMP5, CAMP, CBR3, FCGBP, WDR6, PHF10, WARS1, LRIG1, LTF, FBL, SMAD1, IGF2BP3, FZD1, JAK2, FRAT2, HERC5, GSK3B, SAMM50, MSRB2, SCO2, OGA, STX11, VNN1, PARP2, C5, PRPF4, EPHA1, ARL2BP, NUMA1, GUCA1B, SDHAF1, EML3, SPECC1L, FAR2, CD63, CTSS, DOCK9, RASGRP2, MEF2A, IFITM1, IL7R, STX12, XAF1, PGD, PRDX1, MX2, SUGP2, LHFPL2, ENDOD1, AQP9, FBN2, SLAMF8, LCP1, MYC, TLR1, SGSM2, CD28, MPHOSPH8, ANXA2, NUP85, SLPI, MDC1, BCL2A1, POGZ, CXCL8, SAT1, UBE2W, CDC20, KLHL20, HJURP, TCF20, ZNF76, SRRT, RBM5, IRF1, MAPK14, JADE1, TSPO, TATDN2, HIRIP3, NUP43, DUSP14, SUV39H1, MRPS30, MSR1, NFE2L3, CD8A, SP110, IFIH1, NIPAL3, CLSPN, EMC7, COX7B, ELAC2, ERLIN1, TYMS, CD36, ZNF551, SLC25A15, DELE1, USP11, FLT3, GKN1, NPRL2, PLAC8, ACD, SMAD7, DAZAP2, CSE1L, HMMR, CCR7, SATB1, NBN, PATJ, MEGF9, DCAF16, TRAFD1, PIK3IP1, SUOX, TDRD7, MEPCE, DUSP3, MPRIP, WDR73, DRG2, MME, TXN, CLCF1, EXOSC2, SAMD4A, AIM2, MOB1A, GMPR2, BIN1, GYPA, HP, WDR91, TNPO2, MT2A, KLF2, BLVRA, CD163, SPN, NUSAP1, BAG3, LBH, EAF2, IFIT2, SAMD9, TPTE, LYN, FZD5, MAP4K1, LHFPL6, SIRPG, MAPK12, EGLN1, CTC1, EPB41L3, TLR5, PLSCR1, HOXC13, TRIM28, MATK, RASGRP1, ATF6, CHD8, LEF1, SLFN12, TRAPPC6A, DDO, MXD4, NELL1, RBM6, CBX7, CNNM3, LEPR, ARL4C, RPS3, SORT1, SARM1, GPR183, ARHGAP10, DIAPH3, IGF2BP2, RIGI, CD300C, RTN3, DDX60, PRPS2, USP15, ELL3, UBQLN2, ESS2, CD72, REPS2, BMX, ASXL1, FHL2, CYFIP1, JOSD1, S100A12, EIF2AK2, NMB, CD22, FGL2, IL15, TXNL1, RANBP1, KLHL36, CD14, ACKR3, HGF, NOL9, RUNX3, ZBTB5, RAB5IF, VEGFC, BRD1, GSTO1, LMNB1, POMT2, MCM5, DCP1A, TRIM21, CD247, ZNF395, CD2, HDAC4, SPG7, CAND2, TCTN1, AEBP1, TMEM223, CNIH4, HSD17B11, CYB5R4, SQOR, NMI, MAP2K6, MXD3, NEU1, NUP210, FDFT1, PLD2, MIS18A, ZNF324, MGST2, MFNG, EIF4EBP2, AMT, BRD2, TRMU, RNF13, RORA, SLK, NLE1, CFH, RTP4, HINFP, AZU1, SRPK1, WSB2, JUN, ACOT9, CMTM6, TRIM22, VSIG10, ASGR1, ASGR2, BPI, ATOX1, RBM14, CXCL9, DUSP2, AZI2, PUS1, CXCL10, CSTA, MYD88

Column: 12918_2017_524_MOESM5_ESM.xlsx-Sheet1-Unnamed_1
Caption: PCA plot before or after batch effect correction (Additional file 4). A total of 16**5**  List of 1655 DEGs and their fold changes and FDR P-values in the meta-analysis. (XLSX 73 kb)
Genes (1634): FANCE, ARHGAP10, HK1, TNFRSF1A, CMTM6, LIPH, PDP2, MITF, MPHOSPH8, NDC80, TIMM10, MMACHC, CXCL9, CARD6, SIGLEC11, VWA5A, SLC7A7, SH3PXD2A, CAPZA2, PELI2, CA1, YIPF1, NLGN3, GIMAP2, CLIP1, GK, PCMT1, ELAC2, IRAK1, ARK2N, RCBTB2, SIL1, KLHL2, TMEM165, NOL9, SELENOM, SPA17, USB1, BLVRA, CRIP2, ATP2C2, YWHAH, SIAH2, ZNF91, TSHZ3, PCSK7, CXXC5, SAMD4A, OLFM4, CDR2, IFI44L, FLT3, CTC1, FCGBP, UBQLN2, CYB561A3, PI16, RHOBTB1, DEDD, NELL1, AP3M2, ARIH2, NFATC2IP, SNTB1, FZD5, DKK3, QKI, USE1, MRPL38, COQ8A, NSUN2, LPAR5, LHFPL6, SIDT1, TOR1AIP2, CYP20A1, RHEB, EVI2B, CA5B, TMT1B, SLC2A4RG, SP140, PYGO2, RPSA, SDR39U1, ABHD3, LRCH3, TNFRSF13B, CA11, EIF4EBP2, RING1, UBAP2, FLT3LG, FGL2, ZNF548, FBXO6, NCOA7, SPATS2L, SF3A1, PCYT1B, CLCF1, MMS19, ACOX2, ARHGEF4, PROC, UBFD1, IFIT3, CDCA5, ERP27, TNFRSF10C, VSIG10, TBC1D10A, ZBTB4, C14orf132, VAMP4, CEP55, SNRPB, RPS19, BCL2L2, ITGAM, CYP2E1, TK2, IL15, ALKAL2, CD274, EMC6, HMMR, RNF13, HHEX, CALD1, MCTP1, CELSR3, GFOD1, MYOF, HGF, SDC1, RUNX3, CLTC, GLB1, PITRM1, VMP1, RAPGEF1, PSMA4, TNFSF13, DGKD, FLACC1, GEMIN8, EBF1, JOSD1, FAM168B, SRBD1, SLAMF8, SLC5A6, BOP1, GGH, CR1, ERCC3, PLAGL1, WDR74, PXT1, SLC26A9, TMTC1, WDR6, KLHDC8A, MRPS26, PLEKHG1, OVGP1, RAB32, SCNN1D, ADAR, LMNB2, DYSF, ACOT9, MIS18A, COL17A1, CD38, SUGP2, KCNK15, PDK3, IFI44, FZD1, PSMA6, MICB, STYXL1, TRMU, SLC9A9, BSDC1, POLRMT, C6orf136, LARS2, CETP, VNN1, PACSIN1, RUBCNL, SMARCB1, PAK1, GKN1, MX2, TMEM187, ARL2BP, SLC31A2, APOL6, AIM2, KLHL20, ADAP2, CAPZA1, SRSF5, MATK, BBS1, SAFB2, USP2, LILRA5, CD300A, RAB40B, GATA3, MIER2, SLC24A4, CD7, TMEM204, STAT3, FAM8A1, IFI6, MEF2A, MTPN, SAP30, ITGA1, TYMS, BLK, LRIG1, AKR1B1, BTN3A1, TRIM68, RSAD2, CLP1, TRIM21, TMLHE, SLPI, ZNF329, CEACAM1, ARL11, DDX51, SREK1, HEPACAM2, SLC46A2, RNF135, CCR6, REPS2, TNF, SUCNR1, C1QA, TPP1, FAR2, DERA, CTPS1, TSSK1B, USP36, FAH, CLMN, APOL2, HNMT, SLC49A4, GCN1, PSTPIP2, DPYSL2, TMEM60, GP9, CD247, SLC41A3, TLE1, MTHFD2, NAIP, CD28, SUPV3L1, EIF4E3, ACSL1, ZDHHC19, CTSB, MED12L, SFT2D2, ATP5MJ, PRPS1, ATF6, PARP14, RAB5IF, PDRG1, COX7B, CD27, LILRA2, PRPS2, NUP85, MUC7, TCN2, LPIN1, SRARP, EEF1D, POLR2D, ZKSCAN1, CACNG1, CENATAC, TOMM40, SCARB2, RCAN3, SIT1, LTBP3, COX7A2, CSMD2, IRAK4, GRK5, CEACAM8, CD177, SNX20, PRPF3, NUCLEOLIN, SERINC5, CD63, TNFSF10, HIC2, TSEN54, BPI, HPSE, TRMT1, PYCR2, GBP2, LY96, NAT10, SRRT, FBXL5, ABCA1, PLXDC2, TCF20, ADPGK, GNPNAT1, UBE2W, ASB2, TAPBPL, LRRN1, ZFYVE27, CFB, IGFBP7, IL10RB, CNNM4, SCO2, CA4, ZNF786, WARS1, XRCC4, C12orf57, PIK3IP1, TREML1, UBIAD1, COG1, KCNJ15, KLRB1, KRT72, CHMP5, TAF6L, CHD4, PARP9, NOP53, DLST, LBH, ETFA, C8orf33, UCHL1, PHTF1, CDK20, ZNF398, FCGR3A, VCAN, NOP14, PSME1, MED28, STAT1, ASAP1, TLR2, ATP9B, NSMAF, GATD3, GMPR2, RTL10, SLC35A5, AKAP19, ARSB, DHRS9, SLC22A4, JAK2, PCOLCE2, CNIH4, SLC25A26, ZNF414, LTF, MGST2, ZIK1, TMEM121B, DDIT4, ADGRG5, TXN, SLITRK1, DSC1, PARP15, FNBP4, H3C4, CCNB1IP1, GRIN3A, CDS2, IFNLR1, HABP4, CDC20, PGAP3, CXorf65, NUP188, SLFN12, MILR1, PIP4K2B, NPC2, NT5C2, PILRB, HNF4G, FOSB, ASB7, TSR2, SYTL2, SP110, TSEN2, TSHZ1, GPR183, KRT73, OPRK1, HINFP, GBP1, MS4A4A, SMDT1, SLC20A2, AGTRAP, LCP2, MARCKSL1, OAS2, IDH1, SULT1B1, RAB31, PPP3CC, TCEAL2, KIAA0040, OSTM1, REPIN1, P2RY14, CASP4, VPREB3, SLC8A1, SLC6A4, GBP5, REDIC1, FAM171A1, PEBP1, TNFRSF13C, MKNK1, TMEM134, DDX39A, FASTK, CDK9, L3MBTL2, C12orf76, PRKX, RBBP7, GGA2, MLX, SNAPC4, SCTR, NT5C3A, NUMA1, TGIF1, CD5, EIF1AY, SRD5A1, PDZD2, NEU1, TMSB15A, BRWD3, RASGRP1, E4F1, NDUFB8, TP53I3, THOP1, MAN1A1, OGA, GASK1B, SPECC1L, HBP1, CTDSPL, RPAP1, CBLL2, RAB11FIP3, SELL, OLFM3, SDHB, VAMP5, FCSK, JUN, OLFML3, CASP9, NDRG2, TGFA, ZNF337, ICOS, NUDCD3, MYO9A, LY9, SLC25A15, ENOSF1, MAL, FAM20A, CARD11, MAP3K14, TRMT10B, MS4A5, FANCD2, MAN1B1, PRDX1, TAP1, EMC7, TCAF1, HRAS, IFT27, TIMP2, CTCF, DIO1, COG2, KLHDC4, DUSP3, ZNF875, TRIB1, PPT1, COPS5, DRC1, DHRS12, ANOS1, SPTAN1, RASA3, IRF9, MAFB, CPQ, RASAL3, POLG, DCP1A, MTMR11, SLC35F2, NLRP1, DPH2, PHF21A, SFI1, C2orf15, EFNA1, CD2, MUC20, FKBP15, NFIL3, NIPAL3, PLD2, CFAP298, RRP1B, CYTH3, EDEM2, SNX10, PRUNE1, SLC26A8, TLR1, NR1H4, OLFML2B, PLCD1, GSX2, LPCAT2, CTSL, PCED1B, SLC6A16, MFNG, DUSP14, SPTLC2, PHF11, ABCA13, SPN, CASP7, CIAO1, SMURF1, NR5A2, ZNF438, NUP210, ZNF395, DNPH1, BRCA1, DNAJA3, AGK, LAP3, PLEKHB1, RAI1, CIB1, FIG4, C1GALT1, TOP1MT, IRGC, MPRIP, E2F5, LCK, PANK4, BCL2L12, SLC68A1, LONRF1, TGFBR3, FBXO31, TCF7, APMAP, ROPN1L, MRM3, C11orf71, BTN2A2, TMEM208, NONO, TIPE1, USP11, PRRT2, ASXL1, MSRB2, CCR7, EPSTI1, TSPO, ARHGAP18, HTATIP2, WDR90, NMU, MCM3AP, PSENEN, NSG2, PLEKHF1, RHCE, AFF1, CYBB, CABIN1, ZNF239, SLC31A1, TICAM2, ETV7, PLGRKT, HP, TOR1A, CUL1, PMPCA, ASGR2, CD14, LSM4, DDX27, DEFA4, CEP72, NMNAT1, RHOF, SRGAP2, LMO2, SKAP1, ST8SIA5, JADE2, JMJD7-PLA2G4B, THOC7, SCNN1G, GM2A, MPI, ZBTB9, OLIG1, TNNT1, ZNFX1, SGSM2, BTN2A1, RALB, LOXL3, BST1, SLC39A11, AMT, HSD17B11, MELK, PAFAH2, SLC22A16, CD72, PUS7, TEDC1, CARD16, NDUFV1, NFE2, GNE, TCFL5, NUMB, DRC4, KARS1, IFI27, SF3A2, GLRX, MEGF9, ISM2, ZCCHC14, SHISAL2A, KIF1B, TP53INP2, NNMT, FPR1, PPRC1, MSRB1, CASP1, NUSAP1, STX3, TLR6, PLCG1, HLA-DRA, PLBD1, NUDT16, MAPK14, CAP1, FPR2, IFNG, MLKL, LYN, CLEC4D, TAAR8, LAT2, ATP7B, RNF146, TMEM45A, POLE3, TMBIM4, GYPA, BCAS4, COX5B, CBR3, PGD, SUPT4H1, WSB2, BBS2, TKTL1, VEGFC, RAB11A, CLEC16A, TPST2, MTA2, HAUS4, SLC1A3, CIAO2A, AEBP1, CD19, FBRSL1, TMEM144, RAB33A, AKAP17A, TUT7, CYB5R4, RHOT2, TXNL1, MAPK13, YIPF3, PLOD2, RASSF7, OAS3, C4BPA, TNFRSF25, HOXD1, SMCO4, GBP3, OFD1, UBA3, DLGAP5, TGFBRAP1, SLC50A1, LPAR6, SPTLC1, SH3PXD2B, HORMAD1, FCRL2, SPIB, BTBD6, MX1, FCN1, NPTN, IQGAP1, FUT2, NUP43, YTHDF1, GAS6, TLE5, TC2N, IL2RB, MXD3, POMGNT1, OPA3, AFF3, ETS1, PPM1K, UBTF, NEXN, NRDC, GABRA2, PAM16, GMEB1, COX19, PPP2R5D, STAT2, SMCHD1, HKDC1, DELE1, SUV39H1, TOR1B, IFI27L2, PTTG1IP, LY6E, KAT2B, PRKRIP1, PHB1, ANKRD11, ZFP82, IL23A, IGSF6, FKBP14, TIPE3, ATL3, CPD, F5, HNRNPA0, CLSPN, BCL2A1, CHD8, CTSS, NCOA5, ATP5PF, WNT3, AZU1, LANCL3, CD163, PDXP, FHIP2A, DHRS7B, FKBP5, FEZ2, CNNM3, MYD88, TDRD9, TMEM177, AMPH, TSPYL1, CORO1C, CD22, FCMR, PHF10, TBC1D8, NABP1, DNAAF11, IRAK3, TMEM11, TRAPPC6A, MCTP2, MRPS6, TPTE, PYGL, C2orf76, PLSCR1, FYB1, RPS6KC1, MS4A1, SMAD1, RIGI, ITK, C1QB, CYFIP1, CSE1L, SNRNP70, CD300C, CD53, CELF6, MNDA, NDUFB3, CHST12, GNG10, TAMM41, NMB, SNX27, DCAF16, ZFP90, SETD1B, CD8A, TMCC2, SURF6, CFAP68, TOB1, CD79B, CDC14A, NDEL1, CRCP, PRCP, JMJD8, LGMN, UBE2C, ATP6V0E1, WDR91, ACD, ATP8B4, ERI1, DOP1B, HJURP, TNPO2, QDPR, CCR1, SNTA1, CC2D1B, LATS2, DNAJB1, MORN3, FLVCR2, FGF19, SDSL, ABCF3, INTS9, ZNF526, ZC3HC1, CFAP410, WDR27, CREG1, LSM10, CHST4, S100A9, PROS1, ARHGAP6, MYC, P2RY10, CCDC102A, DTX3L, TIFA, ZNF235, UBASH3A, ABHD15, CDAN1, NXT1, TOB2, PRPF31, BTN1A1, LAX1, AHSP, ANKRD35, GPR65, GK5, GFUS, HLA-DPA1, ME3, TJP2, FAS, CD36, NOG, RAB24, FAM241B, EIF2AK2, ABHD16A, TRIM63, TDRD7, MAN1C1, FAM43A, PTPRE, COP1, C1QC, ARL4C, FCGR2A, AK7, GABARAPL2, GIMAP4, THNSL1, SELP, LGALSL, PARP2, IFITM3, CHMP7, STRN, PLEKHA1, POMT2, SMAD3, TEPSIN, DRC8, STEAP4, DDIAS, H4C8, CLIC3, EXOSC2, ELANE, GARRE1, SLC26A11, MICU1, SQOR, FLNB, KCNE3, DRAM1, RAB29, C2, GNG7, SERPINI2, NRXN3, BNIP2, DUSP2, PSMB9, URGCP, ITGA3, SLIT2, MFSD1, ZNF549, ZNF502, FDFT1, OAS1, POLB, ASPM, LAS1L, CAPN13, LSM1, CAND2, KIAA1958, ASAP2, PCNT, PTGR1, AGMAT, GUCA1B, AXIN2, PIGL, SPTSSA, ADGRE2, ACTA2, FXYD3, MCM5, S100A11, USP15, ANAPC5, CLEC2B, DDO, IL1B, PBXIP1, POLR1E, ZNF551, CXCL8, ENTPD1, PTPRJ, ITGA5, TGIF2, SERPING1, IFIH1, MED26, WDR54, BLOC1S1, NELL2, MND1, TESPA1, SLC6A12, CD3E, CEP68, EGLN1, VAMP3, CFH, RNASE1, PRTG, XK, DBI, RTL6, PDCD2L, SATB1, TIMM44, GSK3B, CCND2, SPOCK2, SLC25A36, MXD4, SLC44A1, IZUMO2, IFI16, LCP1, ELAVL1, ORAI1, NCF4, YJU2B, NHERF1, CAMP, AARS2, ENDOD1, CENPT, CLEC12B, ORC6, PPP1R3E, DIAPH3, PLA2G12A, RBM5, CD300LF, CEACAM6, FAM110B, MTFP1, UBE2F, GCA, TNFSF13B, LAMP2, LTA4H, B4GALT7, ZNF212, PRTFDC1, CBLB, EVL, PSMB10, TRAFD1, NSUN3, AK4, LRATD2, BAG3, ZNF831, CLEC4A, HMCES, ZNF362, TRUB2, TIMM22, PLA2G4A, HACL2, ID3, CCNQ, YOD1, CTNNA1, C5, HDAC4, TSPYL2, SDHAF1, ADAMTSL3, WDFY1, KLF2, GSTK1, TYROBP, SLC6A13, SIPA1L2, CLIC1, FOLR3, CALHM6, TRIM22, CAMK2N1, HIRIP3, ADA, RNF217, DYNLT1, GDE1, PURA, DDX60, XAF1, RBM14, DIDO1, FAM114A1, ANLN, CBR1, PURB, SIRPB1, SYTL4, MPO, RORA, CDCP1, RAB30, FAM219B, AZI2, SEPHS2, SYT17, JADE1, SARM1, ZBTB25, TMC6, APCDD1, TMEM223, STOM, RNF144B, ADCY2, SURF4, MMP8, TMEM243, DNASE1L1, SMUG1, ASGR1, ZMYND19, POLR1C, SIRAL2, MRPL33, ACSS2, ELL3, ADORA2A, SLC16A10, LONP1, ZBTB5, GOLGA8A, LRRC47, IGF2BP2, TM4SF1, GPX7, TLR8, SH3BGRL2, ZNF324, HTR3B, TLR7, KLHL3, SFMBT2, AURKB, HARS1, C1GALT1C1, LYSMD2, NBN, TAP2, SUSD1, ZNF540, TASL, MAPK12, TALDO1, DBP, JKAMP, MAP2K6, TCN1, SLC35B2, CPVL, DESI1, RTN3, LEF1, PSMB3, CLEC1A, AXIN1, CXCR3, EOMES, EAF2, MMRN1, GBP4, TTC39C, EPHA1, CLEC1B, R3HCC1, EPG5, KRT10, RHOT1, FAM209A, RSPO2, MANSC1, SERPINA1, PDCD1LG2, TBCD, ENTR1, TFG, SCIMP, PTGDS, ZDHHC14, CHTF18, SFSWAP, RUSF1, PPP4R1, MCU, IL21R, FBL, PPP1R13B, POGZ, HOXA9, WDR82, FBN2, MYBPH, ATG7, PLIN3, BRD1, GALNT14, WDR73, TCF25, FCHO1, AQP9, PRTN3, ZNF444, LHFPL2, TAS2R41, TBC1D10C, FN3KRP, IFIT5, NMI, ANXA4, ALKBH2, EXOC6, PATJ, CD6, WDFY3, RDH13, EIF2B5, RNASEL, NLE1, INIP, PDPR, LRRN3, NETO2, SLC25A42, DHRS3, NFE2L3, HBE1, SAMD9L, ZXDA, PUS1, SF3B3, GABARAP, HTRA1, NEK8, KL, S1PR1, EML3, SBF2, ERLIN1, GAR1, ITM2C, LRMDA, PSME2, ELMOD2, SYTL3, FAM110A, TMEM260, IRF1, PRPF4, STIMATE, TRAP1, RASSF3, RNF216, DCXR, FRAT2, STK3, MEF2D, DEXI, DPP7, CDK14, ZNF529, LMNB1, PDE9A, TLR4, ATG3, LYPLA1, DAZAP2, ANXA3, CASP8, GBA1, PIK3C2B, EXOSC6, KCNJ2, RRAGD, WRAP73, PPP1R3F, ZNF76, LDLRAP1, FYN, KCNN4, NSUN4, GNS, ADAM22, MCRS1, ZNF785, NLRC4, RNF24, EDAR, ANO2, FBXO2, CLEC4E, DDX55, MAP4K1, SAMD9, ETS2, REXO4, PIK3AP1, SLC7A6OS, SUOX, C1orf162, IL7R, ALDH1A1, TRIM28, TMEM59, ESS2, KDM2B, ANKRD22, CXCR1, ZBTB46, RFTN1, LCN2, HYPK, SLC41A1, CYB5R1, PSMC4, MRPL55, EGR1, FHL2, ITPKB, SH2D1B, RPS3, JTB, ZBTB40, ZNF827, NCF2, RABL6, DECR1, SORT1, PTPRCAP, PDCD7, TATDN3, IFNGR2, PWWP2B, SMARCD3, ACP5, RNASE2, IFITM1, TBPL1, HESX1, MT2A, AGFG1, GYPB, FRMD3, KCTD14, MOB1A, TPX2, BHLHE40, OSCAR, CBX7, VDR, COPS7A, GLIPR2, CCPG1, GGT7, LIG1, BIN1, COQ10A, EEF2, BRD2, PPP1R16B, BEST1, RPLP2, IRF2, GSTO1, B3GALT6, COL9A2, ACKR3, WDR46, METTL16, PVRIG, ITPR3, BMX, ABCF1, CD8B, CALCOCO2, HSPA6, TOE1, IFI30, EPPIN, NSMF, MS4A6A, MSR1, TMEM238, IFIT1, TUT4, SLC37A3, C1RL, SAE1, HOXC13, WRAP53, DOCK9, NT5E, PAFAH1B2, DPH7, RANBP1, SLC24A2, SAT1, TSSK4, MDC1, IFNAR1, CXCL11, MRPS9, PSMB8, FAM241A, EGF, SPG7, SLITRK4, KCNMA1, GEMIN4, PLAC8, DCAF4, DCAF5, S100A12, PKHD1L1, KLHL36, FCER1G, TENT4A, DEK, EXOSC10, CYTH1, CLIC4, TATDN2, MTMR3, EIF3G, XPC, ZCWPW1, RTP4, EPB41L3, DCP1B, RPS5, ACSS1, MME, ATOX1, TECR, BATF2, SIRPG, IFITM2, ST6GALNAC6, RBM6, NUDT16L1, IFNGR1, ZNF256, HIP1R, PRELID1, TRIM6, CYP2C19, TFF2, LYRM1, FLYWCH2, DHCR24, SLK, HERC5, FUT4, ZSCAN18, RASGRP2, FAHD1, PSMB6, OSBPL10, BUD23, WIPI1, EMILIN2, HOXC11, TMEM179B, PAXX, TESK2, EMD, SAMHD1, SLC6A2, CYRIB, SUSD3, NR2C2AP, TMX1, LYPD5, CEACAM3, ZCCHC3, SNRNP200, NLRP2, MEPCE, DGKA, SLC22A15, IFIT2, PSMB2, ASMTL, CHMP2A, TMEM140, IFI35, STX12, ESYT1, IGF2BP3, CNR2, LIN7A, CIRBP, PASK, FAR1, AUTS2, EVI2A, CYREN, EEIG1, PPP3R2, ZBTB20, SRPK1, MTNR1A, BAZ1A, ACAD11, ANXA2, ACTR1B, DMAP1, GMFG, TCEAL3, ZHX2, LEPR, HLA-DMA, SBF1, ASPHD2, APOH, CBFA2T2, DHX16, MRPS30, KIDINS220, H2BC12, F13A1, SCPEP1, SSRP1, SKAP2, CASP5, H2BC21, PTEN, CXCL10, EEF1AKMT3, SMAD7, ITFG2, BACH2, COQ6, TXNDC17, HRK, ANKRD54, BCL6, ABLIM1, RAB8A, TMEM167A, MCEMP1, SLC51A, LONP2, RNF169, RNF213, TCTN1, VCPIP1, NOL6, TOP6BL, CSTA, STX11, NPRL2, NR4A2, F2RL1, DRG2, DPYD, MECP2, TESK1, TNFRSF10A, SAMM50, CHSY1, ARLN, ARG1, RPP21, SESN1, ZDHHC2, PHF1, CRACD, DSC2, TLR5, PBX4, VSIG1, ATP6V1D, NELFCD, LRRK2

Column: 12918_2017_524_MOESM3_ESM.xlsx-Sheet2-DEG
Caption: 2016, there were 85 GEO microarray datasets available for TB-related host responses (Additional file **3**)  List of the 85 GEO datasets available for TB-related host responses at the time of the study, their inclusion (color shaded) or exclusion in the meta-analysis and the reasons for their exclusion. (XLSX 23 kb)
Genes (48): OLIG1, COX19, SP110, C6orf136, ZBTB40, LAP3, BAZ1A, OAS1, MAP4K1, C2, MDC1, GBP3, TAP1, FBXO31, ACTA2, PSMB10, CSTA, HLA-DPA1, SNX10, GBP5, PSMB8, ENTPD1, WDR6, GMFG, SCO2, ITGAM, BLK, EEF1D, PGD, PBX4, CD5, KIF1B, CD19, TAP2, CIRBP, MICB, PCSK7, SQOR, TIMM10, ACSS1, CD6, GBP2, PSMB9, CCR7, MS4A4A, WARS1, CABIN1, FAS
